Paper: PMC13728803
Gene lists read by software from the paper's tables and supplementary files (Rummagene). Names were converted to human gene symbols, whatever the organism studied; row order is not kept.

Column: bcd-26-0080_supplementary_tables_1-6_suppst1.pdf-0-Gene; bcd-26-0080_supplementary_tables_1-6_suppst1.pdf-0-Ensembl_ID
Genes (41): A2M, ACAN, ACTA2, ADAM28, ADIPOQ, AHSP, ALAS2, ANGPT1, ANPEP, ANXA1, APOBEC3A, APOBEC3B, APOBEC3G, APOD, AQP3, AREG, ARG1, ARID1A, AVP, B3GAT1, BASP1, BCL2L11, BGLAP, BIRC5, BTNL9, C1QB, C1QBP, C1QC, C1R, C1S, C3, C3AR1, CAVIN1, CAVIN2, CCL13, CCL14, CCL15, CCL16, CCL19, CCL2, CCL20

Column: bcd-26-0080_supplementary_tables_1-6_suppst1.pdf-1-CCL21
Genes (43): CCL26, CCL28, CCL3, CCL3L1, CCL4, CCL5, CCL7, CCL8, CCND1, CCR1, CCR10, CCR2, CCR3, CCR4, CCR5, CCR6, CCR7, CD14, CD163, CD19, CD1A, CD1C, CD2, CD200R1, CD247, CD27, CD274, CD276, CD28, CD33, CD34, CD36, CD37, CD38, CD3D, CD3E, CD4, CD40, CD40LG, CD44, CD47, CD58, CD5L

Column: bcd-26-0080_supplementary_tables_1-6_suppst1.pdf-1-ENSG00000137077
Genes (43): CCL26, CCL28, CCL3, CCL3L3, CCL4, CCL5, CCL7, CCL8, CCND1, CCR1, CCR10, CCR2, CCR3, CCR4, CCR5, CCR6, CCR7, CD14, CD163, CD19, CD1A, CD1C, CD2, CD200R1, CD247, CD27, CD274, CD276, CD28, CD33, CD34, CD36, CD37, CD38, CD3D, CD3E, CD4, CD40, CD40LG, CD44, CD47, CD58, CD5L

Column: bcd-26-0080_supplementary_tables_1-6_suppst1.pdf-1-IRF4; bcd-26-0080_supplementary_tables_1-6_suppst1.pdf-1-ENSG00000137265
Genes (43): IRF5, IRF8, ISG15, ITGA1, ITGAE, ITGAM, ITGAX, JAK1, JAK2, JAK3, KIT, KITLG, KLRB1, KLRC1, KLRC2, KLRD1, KLRF1, KMT2C, KRAS, LAG3, LAMP1, LAMP3, LCK, LEPR, LIF, LILRA5, LILRB2, LILRB4, LPL, LTB, LTBP2, LTF, LY6E, LYZ, MAF, MARCO, MCAM, MCEMP1, MDM2, MEF2C, MGP, MIF, MKI67

Column: bcd-26-0080_supplementary_tables_1-6_suppst1.pdf-2-CD68
Genes (43): CD69, CD74, CD79A, CD79B, CD80, CD83, CD86, CD8A, CD8B, CDH5, CDK1, CDK2, CDK4, CDK6, CDKN1A, CDKN1B, CDKN1C, CDKN2A, CDKN2B, CDKN2C, CDKN2D, CEACAM1, CEACAM6, CEACAM8, CEBPA, CHIT1, CILP, CLC, CLEC10A, CLEC12A, CLEC4A, CLEC4C, CLEC7A, CLECL1, COL1A1, COL3A1, COMP, CPA3, CSF1, CSF1R, CSF2, CSF3, CST7

Column: bcd-26-0080_supplementary_tables_1-6_suppst1.pdf-2-ENSG00000129226
Genes (42): CD69, CD74, CD79A, CD79B, CD80, CD83, CD86, CD8A, CD8B, CDH5, CDK1, CDK2, CDK4, CDK6, CDKN1A, CDKN1B, CDKN1C, CDKN2A, CDKN2B, CDKN2C, CDKN2D, CEACAM1, CEACAM6, CEACAM8, CEBPA, CHIT1, CILP, CLC, CLEC10A, CLEC12A, CLEC4A, CLEC4C, CLEC7A, COL1A1, COL3A1, COMP, CPA3, CSF1, CSF1R, CSF2, CSF3, CST7

Column: bcd-26-0080_supplementary_tables_1-6_suppst1.pdf-2-MME; bcd-26-0080_supplementary_tables_1-6_suppst1.pdf-2-ENSG00000196549
Genes (43): MMP9, MMRN1, MNDA, MPEG1, MPO, MRC1, MS4A1, MS4A2, MS4A4A, MT2A, MX1, MYC, MYD88, MYH11, MYLK, MZB1, NCAM1, NEBL, NELL2, NES, NF1, NGFR, NKG7, NOD1, NOTCH1, NOTCH2, NOTCH3, NR2F2, NRGN, NT5E, OLFM4, OSM, P2RX4, PADI4, PAX5, PCNA, PCOLCE, PCSK5, PDCD1, PDGFRA, PDGFRB, PDPN, PECAM1

Column: bcd-26-0080_supplementary_tables_1-6_suppst1.pdf-3-CTLA4; bcd-26-0080_supplementary_tables_1-6_suppst1.pdf-3-ENSG00000163599
Genes (43): CTNNB1, CTSB, CTSD, CTSG, CX3CL1, CX3CR1, CXCL1, CXCL10, CXCL11, CXCL13, CXCL14, CXCL16, CXCL2, CXCL3, CXCL5, CXCL6, CXCL9, CXCR1, CXCR2, CXCR3, CXCR4, CXCR5, CXCR6, CYTIP, DCN, DERL3, DLL1, DLL4, DNASE1L3, DPT, DST, EDNRB, EGF, EGFR, EGR3, ELANE, ENG, ENTPD1, EOMES, EPCAM, EPO, EPOR, FAS

Column: bcd-26-0080_supplementary_tables_1-6_suppst1.pdf-3-PGLYRP1; bcd-26-0080_supplementary_tables_1-6_suppst1.pdf-3-ENSG00000008438
Genes (43): PHF19, PID1, PIK3CA, PLA2G7, PLCG2, PLD4, PLIN4, PLP1, PLVAP, PPARG, PRDM1, PRDX4, PRF1, PTEN, PTGER2, PTGS1, PTGS2, PTN, PTPRC, RB1, RGS1, RORC, RUNX2, RUNX3, S100B, SDC1, SELE, SELL, SELP, SELPLG, SEMA3C, SEMA3G, SERPINB2, SERPINB9, SH2D3C, SIRPA, SLAMF1, SLAMF7, SLC1A3, SMAD3, SOCS1, SOCS2, SOS1

Column: bcd-26-0080_supplementary_tables_1-6_suppst1.pdf-4-FASLG; bcd-26-0080_supplementary_tables_1-6_suppst1.pdf-4-ENSG00000117560
Genes (43): FBN1, FCER1A, FCER2, FCGR1A, FCGR2A, FCGR2B, FCGR3A, FCGR3B, FCN1, FCRL3, FGF1, FGF2, FGR, FHIT, FKBP11, FLNA, FLT1, FLT3LG, FN1, FOXP3, FUT4, GATA2, GATA3, GPR183, GPRC5D, GYPA, GZMA, GZMB, GZMH, GZMK, H2AZ1, H4C3, HAS1, HAVCR2, HEMGN, HIF1A, HLA-DRA, HLF, HMGB2, HPGDS, ICAM1, ICOSLG, ID1

Column: bcd-26-0080_supplementary_tables_1-6_suppst1.pdf-4-SOX17; bcd-26-0080_supplementary_tables_1-6_suppst1.pdf-4-ENSG00000164736
Genes (43): SOX9, SP7, SPARC, SPARCL1, SPINK2, SPP1, SSR4, STAT1, STAT2, STAT3, STAT4, STEAP4, STMN1, STRN, SYK, TBX21, TCF4, TCF7, TCL1A, TENT5C, TFF3, TFRC, TGFB1, THBS1, THY1, TIGIT, TIMP4, TMEM100, TMEM52B, TNC, TNF, TNFRSF11B, TNFRSF12A, TNFRSF13B, TNFRSF13C, TNFRSF17, TNFRSF1A, TNFRSF1B, TNFRSF9, TNFSF11, TNFSF12, TNFSF13, TNFSF13B

Column: bcd-26-0080_supplementary_tables_1-6_suppst1.pdf-5-ID2; bcd-26-0080_supplementary_tables_1-6_suppst1.pdf-5-ENSG00000115738
Genes (8): ID4, IDO1, IFI44L, IFI6, IFIT1, IFIT2, IFIT3, IFITM3

Column: bcd-26-0080_supplementary_tables_1-6_suppst1.pdf-5-TOX; bcd-26-0080_supplementary_tables_1-6_suppst1.pdf-5-ENSG00000198846
Genes (8): TPO, TRAT1, VCAN, VEGFA, VPREB1, VSIG4, VSIR, VWF

Column: bcd-26-0080_figure_s7_suppsf7.pdf-0-SPARC
Genes (6): CD36, CTNNB1, ENG, FLT1, IL27, MAF
